Paper: PMC12624672
Source: Rummagene, which extracts columns of genes from supplementary tables. Genes are given as human symbols even where the study used another organism, and not in the table's order.

Column: main.nxml-Table_3-Target_Protein
Genes (9): ESR1, HSP90AA1, HSPA5, HSPA8, NPM1, TP53, UBC, VCP, YWHAZ
